Paper: PMC10792193
Gene lists read by software from the paper's tables and supplementary files (Rummagene). Names were converted to human gene symbols, whatever the organism studied; row order is not kept.

Column: mmc1.pdf-2-Unnamed_0
Genes (25): DDX11, GTF2H2C, POLA1, RAD17, CLSPN, CHEK2, MMS22L, EYA3, CDC45, TRIP13, RAD51AP1, RNF111, BARD1, PIAS4, ZSWIM7, MCM6, ESCO2, UBE2W, RAD51, RNF168, ACTR8, CHAF1B, UBE2N, RECQL, RIF1

Column: mmc1.pdf-3-Gene
Genes (10): BARD1, YWHAH, CDC14A, TGFB1, CEP78, BECN1, CLSPN, ODF2, TNFRSF10C, CRIP1

Column: mmc1.pdf-4-Gene
Genes (6): CDCA3, FAM111B, CDKN3, ATAD2, MIS18BP1, H2AC12
